Paper: PMC7873025
Gene lists read by software from the paper's tables and supplementary files (Rummagene). Names were converted to human gene symbols, whatever the organism studied; row order is not kept.

Column: ott-14-823.nxml--Tanscript_Gene_ID
Caption: in Figure 4A, a total of 600 relationships between 104 genes (nodes) were identified. **Table 1**  Node Genes with Top 18 Ranked Degree in the PPI NetworkENSG00000170312ENSG00000166851ENSG00000169679ENSG00000080986ENSG00000156970ENSG00000164109ENSG00000134057ENSG00000157456ENSG00000138778ENSG00000138160ENSG00000087586ENSG00000142945ENSG00000143228ENSG00000145386ENSG00000073111ENSG00000166508ENSG00000115163ENSG00000270804
Genes (18): CENPE, UBE2C, MCM7, NDC80, BUB1B, CCNB1, MCM2, NUF2, CCNB2, KIF11, AURKA, CENPA, CCNA2, MAD2L1, CDK1, BUB1, KIF2C, PLK1

Column: ott-14-823.nxml--String_ID
Genes (17): KIF11, CCNB2, NDC80, MAD2L1, MCM7, NUF2, MCM2, CCNB1, AURKA, CCNA2, CENPA, PLK1, BUB1B, BUB1, KIF2C, CDK1, CENPE
